Paper: PMC6965311
Gene lists read by software from the paper's tables and supplementary files (Rummagene). Names were converted to human gene symbols, whatever the organism studied; row order is not kept.

Column: Table_3.DOCX-3-Gene
Caption: ‡A list of members of the IPDGC can be found in **Supplementary File 1**  Click here for additional data file
Genes (6): KALRN, LRRK1, MAPK8IP3, MFSD6L, PSG6, SCRN3

Column: Table_3.DOCX-4-Gene
Caption: ‡A list of members of the IPDGC can be found in **Supplementary File 1**  Click here for additional data file
Genes (19): BPHL, CCDC82, CMYA5, DMBT1, FBXO33, FBXW12, GTF2H2, HDGFL2, HIRIP3, IREB2, LRP1B, MTERF1, MUC22, NXPE1, OSMR, PSG7, SLC29A3, VPS13D, ZFYVE26
